Gene lists read by software from the paper's tables and supplementary files (Rummagene). Names were converted to human gene symbols, whatever the organism studied; row order is not kept.

Genes (279): RPL11, HLA-B, PRKDC, RPLP2, CANX, TBL1XR1, SAMHD1, VPS4B, CUX1, HSP90B1, N4BP2, RPS23, CCR2, P2RY14, CSNK2A1, RPL35, STK4, EIF3A, SON, YWHAZ, PSMC4, ACTR2, TMBIM4, TYROBP, RPS27A, PTPRC, CHML, PLEK, RPL39, DUSP1, MT-ATP6, SCN9A, GCC2, RPL27A, HSPD1, GPATCH2L, MTPN, PARVG, RRBP1, TCL1A, WAPL, BPTF, ITSN2, RPL37, XRN1, RPL17, TRIM38, PCM1, HLA-DQA2, EEF1G, APPL1, NUCKS1, PRPF38B, UBA52, PRRC2C, RPL15, HNRNPA3, RNF213, HDLBP, MBP, CD2AP, RPL21, RPS12, RGS2, RPS28, IRF2BP2, PIAS1, ABI1, RPL37A, DNAJA1, MARCHF1, PNISR, HELZ, SRSF4, ACTR3, HVCN1, DPYSL2, GAPT, CCDC50, HOOK3, SORL1, RPS27, RPS15A, PPM1K, RPS13, RPS17, NIN, CYBB, BLNK, LRRFIP1, TARDBP, RPS19, RPL36A, RPS10, RPL8, BCL11A, FNBP1, S100A9, XRCC5, CALM2, CD74, SMC3, AFF3, RPS3A, RAP1GDS1, EMB, STAG2, TCF4, DNAJC7, ZEB2, RPS15, ANP32A, RPL29, LYN, ALOX5AP, ZNF106, MIA3, HLA-A, TPM3, RPL7, CLTC, ARID4B, CAST, CELF2, RPL23A, RAD21, TLN1, RSRP1, RPL27, SF3B1, DGKZ, BAZ2B, PTMA, AKAP9, ARGLU1, TPM4, ARID3A, FGFR1OP2, RPS14, H1-4, LYZ, COX4I1, NUCLEOLIN, SYNCRIP, HLA-C, SAFB, UVRAG, GNAQ, IER2, RPL38, CYTH4, BIN1, STK17B, IK, TMOD3, RAB2A, LUC7L3, DDX17, ETS1, ANKRD12, STIM2, RPS16, SERBP1, JAK1, HLA-DRB1, USP15, PDCD4, ZFP36, RPS24, MARCHF7, HNRNPA2B1, SYK, ZBTB33, RPS21, MPHOSPH8, LRRC26, N4BP2L2, MYH9, RABGAP1L, MIS18BP1, BIRC6, PFN1, SFT2D2, VCP, RPS9, KATNBL1, ZNF207, IQGAP2, ITPR2, LIMD1, RPL28, NKTR, CXXC5, SNX6, RPS4X, MAP3K2, AHNAK, SERTAD1, CCDC186, XRN2, TPT1, SSR1, TCF25, GOLGB1, TM9SF2, RPL31, CHD9, VPS35, RGS1, SCAF11, XBP1, FCHSD2, JUN, CRIP1, STX7, PLAC8, SLC38A1, GADD45B, FOS, DHRS7, CCDC88A, SRPRA, DNAJC3, RPL4, APP, NBPF14, CLEC4C, IRF8, CREB3L2, MLEC, RPL34, AKAP13, ARPC5, KDM5A, NFKBIA, MORF4L2, PJA2, FTL, SENP6, NCKAP1L, CLK1, GLG1, HNRNPK, HNRNPU, RPL36, NRDC, ANKRD11, APBB1IP, RPL26, MPEG1, BTG1, TAX1BP3, FNBP4, DAB2, CDC40, PTPRE, SFPQ, DOCK8, JUNB, UGCG, BTG2, HP1BP3, RPS25, CCT6A, RPLP1, COX6B1, SH3BGRL3, RPL13A, ATXN7L3B, FEZ2, RPS29, LILRA4, TAX1BP1, TPR, VPS13C, UBXN4, RPL32, YIPF4, FAM133B
Column: 41514_2024_185_MOESM5_ESM.xlsx-pDC-name

Genes (20): TSC22D3, HLA-DRB5, DUSP1, MT-ND2, ZFP36, H1-4, RPS10, FOSB, HLA-C, HLA-DQA2, ITGB2, IER2, JUNB, SMDT1, JUN, S100A6, FOS, HLA-DRB1, JUND, RPS26
Column: 41514_2024_185_MOESM6_ESM.xlsx-B_atypical-name

Genes (141): USP9X, SF1, ZC3H7A, MRPS6, PPP4R3A, RAP1GDS1, CPNE5, ACADM, HLA-DQA2, FMR1, BTLA, DCXR, PAFAH1B2, CCDC141, KLF6, BDP1, HIF1A, ASH1L, RHOQ, LNPEP, RPL36A, COBLL1, SYK, SBDS, RPS10, TLK2, TLK1, PGGT1B, PDCD4, HLA-DQA1, C6orf62, ITGB2, CCSER1, POLK, ANTXR2, H1-4, VAMP2, MBD2, UBLCP1, PHF1, CCNL1, NKTR, RUFY1, ZNF217, IQGAP1, JUN, DERL1, ARRDC3, TUBA1A, NDUFB1, NSA2, ISG15, MYO9B, EIF4G2, PTPN18, AP3B1, SMCHD1, DOCK10, IDS, H1-2, COQ7, AUP1, SRRM2, PPP1R15A, PRDM2, TSC22D3, UBE2J1, PTP4A1, IER2, BTG2, EHMT1, HMGB2, LMBRD1, PRPF8, JUNB, SIRAL2, SOS1, EML4, DUSP1, FOSB, TTN, ZFP36, TFEC, EGR1, BCLAF1, MCL1, NFKBID, HLA-C, ZFC3H1, SUPT5H, METTL8, RPS26, DDX3X, LGALS1, HLA-DRB1, H3-3B, GNG11, NPEPPS, EIF2S3, PDE4B, USP7, ITGB1, SMC6, SMDT1, RPL36AL, ZNF770, NUCLEOLIN, FAM13B, SLC2A3, CD69, DMXL1, B4GALT1, CHD2, CYP20A1, KRAS, YPEL5, EIF1AX, USP47, SUDS3, FOS, CACYBP, HIPK3, MARCHF7, DUSP2, ELK4, JUND, CITED2, S100A9, PPP1R14A, ALG13, PNPLA8, RSRP1, TNFRSF13B, CALCOCO2, HNRNPU, CXCR4, S100A8, LYZ, ARHGAP24, DUSP22, SFPQ
Column: 41514_2024_185_MOESM6_ESM.xlsx-B_memory-name

Genes (72): ANXA11, FMR1, NMT1, UBE2J1, IER2, TSC22D3, GPATCH11, MIF, SEL1L3, GALNT2, ARHGAP24, SULF2, FNIP1, HLA-C, TUBA1A, PSMA2, HMGB2, HLA-DQA1, CXCR4, ARRDC3, DCXR, HLA-DRB1, EGR1, PSMB10, ITGB2, GCC2, MACROD2, SUN2, S100A9, FOSB, SNX18, KLF6, TMEM248, PCDH9, ZFP36, ZNF880, JUN, DEGS1, OTUD1, JUND, TAPT1, XAF1, NCK2, HLA-DQA2, RSRP1, JUNB, RHOQ, UCP2, DUSP1, C16orf54, STAG3, FOS, YPEL5, RPS26, S100A8, RNGTT, CD69, PPP1R15A, JCHAIN, MRPL23, SMDT1, BLCAP, SOCS1, RPS10, VAMP2, FAM120A, RPL36A, STT3B, LYZ, ARF5, CDCA7L, ZNF92
Column: 41514_2024_185_MOESM6_ESM.xlsx-B_naive-name

Genes (454): ADGRE5, C1orf21, RPS10, RPL22, CAPZA1, CLTC, CYRIB, CX3CR1, NCOR2, SYTL3, PPP4R3A, GLS, PNRC1, PCM1, SRGN, HCLS1, IL7R, SAFB, LRRFIP1, RNF166, PRKDC, RNF213, UBLCP1, BTF3, GAPDH, GSPT1, FOSB, NAA50, TUBA1A, CCL4, RAP2B, TNFRSF14, NUCB2, ACIN1, JUNB, TGFBR3, MCL1, RPL35A, C6orf62, EZR, ATF7IP, PPIB, SH2D2A, ANP32E, CCL5, CTDSPL2, TAX1BP1, CHD2, TRIM22, HLA-DPA1, SMARCA5, PAFAH1B1, SERBP1, VAPA, CDC42, NKTR, BRD1, ELF1, DDX6, PRF1, KLF13, ASXL1, EIF2S3, PJA2, ID2, SF1, RNF149, SYTL2, RPL10A, BLTP1, H1-4, TOP1, SETX, IL2RG, BRD4, SLC20A1, RPL37, BST2, CD164, ZEB2, AKR1C3, SRRM2, RPS11, ARGLU1, GZMA, RPL26, SPCS3, DHRS7, PDE3B, CAPNS1, BZW1, SACM1L, HNRNPU, RPS23, G3BP2, PTPRC, RPS5, AGTPBP1, HSPA9, SLFN5, EMC7, SLC38A1, CYTH1, SYNE2, DDX5, ARAP2, SPTAN1, GBP5, BDP1, WBP11, MYL6, MAP1LC3B, GZMH, NFATC3, RPL35, XRN1, RASA3, RPS18, UBR2, SMDT1, PTPN4, SYNM, EIF3A, ETS1, IKZF1, ARIH2, SH3BGRL3, THEMIS, MT-ND3, SP140L, MBNL1, BTN3A2, CD69, KLRG1, NIN, CDC42SE1, BPTF, RPS20, APBB1IP, RPL38, ZC3HAV1, CD44, SAMSN1, TMOD3, ERN1, RPS29, RPL27, PHF3, CXCR4, HSP90B1, ANKLE2, TMED10, RBL2, MACF1, NKG7, SENP6, RNF168, RPL32, SRSF7, CNOT6L, DOCK10, CALR, HAGH, TGFB1, CDKN1B, RPL31, DHX36, KLF6, P4HB, SMAP2, NPAT, MAPKAPK2, HIGD2A, RPS26, EIF1AX, COMMD6, FGFBP2, YWHAZ, MXI1, DOCK2, RBM25, RNF19A, FBXL5, UHMK1, ASH1L, GNG2, ADAM10, TXNIP, IGF2R, PPP2R5C, EML4, TLN1, MECP2, VCL, S1PR1, RHOF, CD46, CAP1, CAND1, COTL1, CALCOCO2, SYNE1, GOLGB1, YPEL5, SYAP1, USP7, H1-3, KMT2C, S100A8, ITK, CAPN2, GOLGA4, PLCL2, SPAG9, HLA-DQB1, PRP4K, HNRNPA2B1, NSD1, TAGAP, PIP4K2A, GRB2, RPL41, MT-ND6, LYZ, LAPTM5, ARHGAP26, CAST, TOB1, ARL4C, PDIA3, PBXIP1, RPS13, KLF3, LCP1, LDHA, TPM3, CITED2, FLNA, RPL36A, ANKRD44, SCAF11, DAZAP2, DDX39B, QKI, BTN3A1, MYO1F, KDM5A, TNFAIP3, RCAN3, PPP1R10, SAT1, MYBL1, PHACTR2, MAPK1, RPS17, LPCAT1, HLA-DPB1, H3-3B, EIF5A, STK38, ATM, PYHIN1, RASGRP1, DNAJC1, DDX3X, CD37, ALOX5AP, HMGB2, DNAJB1, ARPC1B, ARHGAP30, RAP1B, DUSP2, CANX, FBXO32, AKAP9, IL18RAP, RPS27, TSC22D3, PRKX, XRN2, RPS25, SLC2A3, PPP2R5A, TRIM44, WIPF1, USP47, MIER1, ARHGEF1, IL10RA, RPL23A, JUN, GDI2, BHLHE40, ACTR2, NEMF, SAMD3, BIN2, RPL17, FYN, CLIP4, FOS, MT-ND2, IER2, PTP4A2, SEMA4D, RPL37A, YY1, TAOK3, LITAF, ANXA6, TRANK1, NRDC, CD99, CAPZB, SMARCC2, RPL39, AQP3, ANXA5, CST7, JAK1, IQGAP1, XPO1, GZMB, RPS16, RPL9, DUSP1, PSAP, CLEC2D, YWHAQ, PSMB9, CCNH, RPS21, CHD1, MT-CO1, TOP2B, CTR9, SMG1, RPL34, PPP4R2, PIK3R1, SFPQ, ITGB1, RPLP1, PARP8, CD81, ARFGAP3, KIDINS220, ADRB2, TM9SF2, NR3C1, CEP350, FKBP5, PACS1, RPL21, STK17B, DGKZ, RPL27A, JUND, PMPCB, H1-2, RPS28, MSN, RPL36AL, THUMPD1, GTF2I, HP1BP3, HLA-DRB1, SERPINB6, MT-ND4L, RPS8, IL16, TAGLN2, SH3GLB1, EGR1, RPL36, VIM, EFHD2, ITGA4, SF3B1, H2AC20, MT-ND5, CD4, BTG2, ANKRD11, PTEN, CSNK1G3, PAIP2, HSPA5, HLA-C, RHOA, PTBP3, RSRP1, HCST, TRAPPC1, THRAP3, EIF4G2, NUCLEOLIN, S100A11, CDV3, UTRN, HNRNPR, PRKCH, FHIP2A, RPL12, PRKAR1A, ARRDC3, LTB, EEF1B2, SMCHD1, PLEK, SAMHD1, DIAPH1, VPS13C, PICALM, STK17A, AHNAK, S1PR5, LBH, HOPX, CDK13, CTSC, REL, AKAP13, RUNX3, CREM, UBC, CD3E, BCLAF1, CASP8, HSPA8, SKAP1, BTG1, HIF1A, APOBEC3C, RORA, GLIPR1, USP28, CERK, RPL23, PPP1R15A, ANXA1, SIPA1, ARID5B, RNF125, CD300A, OPTN, EPB41, TC2N, MYH9, HINT1, TPR, TIAL1, SETD2
Column: 41514_2024_185_MOESM6_ESM.xlsx-CD4_CTL-name

Genes (60): TIGIT, KLRB1, RPS26, RSRP1, IFITM1, DDIT4, CMTM8, ALG13, ETS1, SMDT1, CENPK, JUND, PPP1R15A, JUN, MIF, CD69, IFI27L2, LYZ, CXCR4, FOS, GSTP1, SIRAL2, SERPINB9, NKG7, ITGB2, IER2, CRIP1, GNLY, DUSP2, TSC22D3, TRABD2A, EGR1, S100A8, ZFP36, RPL36A, PRMT2, NFKBIA, PSMA2, FOSB, NMT1, HLA-DRA, MFHAS1, FHIT, JUNB, ANK3, S100A9, ACTN1, HLA-DQB1, AIF1, ARRDC3, FBLN5, TSPYL2, BTG2, DUSP1, MT1E, KLF6, CCSER2, TSHZ2, STAT4, RPS10
Column: 41514_2024_185_MOESM6_ESM.xlsx-CD4_Tcm-name

Genes (240): PRKAG2, SFXN1, ZBED5, HAGH, HLA-DRA, ITK, CAMK2D, DNAJB1, THAP6, CHD2, ANK3, GIMAP5, RNF139, EGR1, TSHZ2, NCOR2, MIF, SYNE1, LTBP3, BIRC3, XPO1, ZNF708, UBA6, FDFT1, PDE4D, ADTRP, DDX39B, RAB3GAP1, CHPT1, ZNF224, DGKE, PDE4DIP, JUND, STAT4, ZNF83, FBLN5, TUBA1A, NPEPPS, TMEM41B, AFF4, USP53, HELB, VPS13D, C1orf162, PKN2, UPF3A, HOOK3, WDR73, ARK2N, LRRC58, KLF6, SYNE3, ZBTB20, GBP3, PNN, JUN, EP400, CCNL1, BCLAF1, UGCG, SFI1, SDCCAG8, YIPF4, PIBF1, TRAF1, ADARB1, ENOSF1, RSRP1, TRABD2A, C6orf62, EPM2AIP1, ZNF292, NKTR, HYCC2, RPL36A, COG5, TIAM1, TRIM73, FAS, HERC4, CYSLTR1, TIGIT, ZNF397, MYLIP, THOC3, MRPL23, ZNF37A, PSMA2, MT-ATP8, NDUFA13, NEFL, N4BP2L2, NELL2, S100A8, LPAR6, CD84, H1-4, CCNH, TBC1D2B, CENPK, GON4L, TTC14, YME1L1, RPS10, MAN2A1, THAP1, SMG1, SELL, SLC40A1, HNRNPLL, UBQLN2, SMG6, TSPYL2, SLC25A37, TTC17, PCSK7, ZC3HAV1, ABCD2, NABP1, PPP1R15A, PSMB10, MARCHF6, CRIP1, DUSP1, SYNJ2BP, DDX6, PPFIA1, WDR26, ATP9B, SLC16A7, BRAF, ERC1, CST3, SMDT1, SRSF7, SESN3, ANKRD36, KLHL36, SLC2A3, MIDEAS, IFI44L, ZNF431, DMTF1, SCAPER, GOLGA4, DDX17, KCNAB2, ANKZF1, AGO3, ANKRD36C, HLA-DQB1, BTG2, STAT3, PPP1R10, FOSB, EZH1, NEMF, TOPORS, TCEA3, YIPF5, SMCHD1, ZNF274, SFPQ, MRI1, CCR7, MKLN1, ATXN3, PLK3, S100A9, AIF1, PIK3C3, SERPINB9, CTSH, PYHIN1, MLH3, LYZ, EBPL, RPS26, CEP68, FOS, CREBZF, DDB2, NIPAL3, NLRC3, SRSF2, RPS17, PCSK1N, JUNB, TRIM38, PHC3, ANKRD36B, CASP8, MRPL42, ARRDC3, NDE1, SERINC5, PIK3R1, RAB3IP, TMC6, ZNF770, ACAP1, RBM5, KLRB1, SF1, GPR155, CD69, ZFP36, PPP2R5C, FHL1, IFITM1, ADPRM, ZMYM2, IER2, TSC22D3, GSK3B, TMEM128, CITED2, ZFP14, CDC14A, PDE3B, NSF, TMEM107, GCC2, TMEM245, ASH1L, COG4, KDM4C, IL6ST, RPS21, PRH1, TRMT11, PASK, YTHDC2, NSA2, CMTM8, MON2, HLA-C, TBC1D4, PRKCA, CSGALNACT1
Column: 41514_2024_185_MOESM6_ESM.xlsx-CD4_Tem-name

Genes (157): JUN, ID2, TSHZ2, CD84, ADTRP, JUND, SP140, PASK, RPL36A, DNAJB1, GNB5, H1-4, SLC2A3, C1orf162, TTN, CAPN2, CHPT1, FOS, ETS1, ARID5B, IRF3, EBPL, KDELR2, NKTR, IER2, LTBP3, ERO1A, ZFP36, MVP, ABCD2, JUNB, CASP1, PIK3R1, CD69, ZNF274, SOS1, PSMA2, ACAA2, KLF6, ITGB2, TMC6, NUDT2, ANXA1, S100A9, LPAR6, RPS10, SGK3, MDFIC, PYHIN1, GPRIN3, TIAM1, LYZ, GSTP1, GPR155, KCNAB2, ERAP1, SMDT1, ARRDC3, H3-3B, HLA-DPA1, DNAJC1, ACTN1, FOSB, NELL2, SAMD3, STAT1, HLA-C, SLFN12L, CRIP1, EGR1, S100A8, ITGB3BP, CITED2, TSC22D3, DUSP1, NFKBIA, SYNE2, FAM13A, IL32, MRI1, STK17A, NUCB2, SRSF8, TUBA1A, LRRN3, GPR183, GCHFR, DPP7, ANKRD36, MIF, INPP4B, RPS17, GNLY, BIRC3, SOCS1, SRSF2, PRMT2, TMEM107, NDUFA13, CCNL1, HOXB2, SH2D1A, SF1, DIP2A, IFITM1, USP53, TMEM156, ERAP2, AHNAK, CA5B, ARHGAP5, NCOA7, PDE3B, GPR160, ANKRD36B, ACAT1, SESN3, CENPK, TSPYL2, DDB2, NDE1, MRPL23, FCGRT, SESN1, RIC3, DHRS7, ADPRM, TIPE2, CBFB, PTGER2, ANK3, SLC40A1, AIF1, HAGH, ITM2A, FBLN5, GZMM, ODC1, STMN1, ANKRD12, CLDND1, AP3M2, CYSLTR1, RPS6KA5, PPP1R15A, PSMB10, USP10, H1-10, RPS26, STAT4, GSTK1, ANXA5, VMP1, GADD45B, CISH, SIRAL2, PIM3
Column: 41514_2024_185_MOESM6_ESM.xlsx-CD4_Tn-name

Genes (644): KCNAB2, ARHGAP35, IFITM1, COPB1, CD164, CCDC88C, LGALS1, GGA1, HSP90B1, HNRNPH1, GZMK, AGO3, GNPTAB, ZNF506, MKLN1, KDM2A, FRYL, AGO2, KAT7, SYNE2, NEK7, RPS10, PWWP2A, USP48, CDC42SE1, SRRT, ANKRD17, IFRD1, ATF7IP, NSF, RALGAPA1, DPP8, FOS, HIPK3, NLRP1, IGF2R, HNRNPU, LTB, INPP4B, TGFBR1, UBE2Q2, TOP2B, EIF4G3, DDHD1, R3HDM1, EHMT1, BTN3A3, ZZEF1, RAP2C, IER2, TNKS2, MIA3, TRIM22, USP33, CASP3, RNF115, ZDHHC20, PCGF5, STOM, NSA2, ANKRD36B, PRH1, TRPS1, YWHAH, TRIM73, PRKX, VPS13C, SKAP2, CTSC, PICALM, YPEL5, ARRDC3, MAP3K2, AOAH, PDIA3, PIBF1, S100A8, MS4A1, API5, VPS13A, ZNF267, MLLT6, PJA2, RPS21, ACTN4, KLHL24, CALCOCO1, SNRNP200, RAP2B, PRDM1, CD2AP, TLN1, ZMYND8, DHX38, AIF1, WTAP, TOPORS, PSMD12, H1-4, FAM13B, MYH9, ARID2, PPP1R10, ARHGAP9, PTPN22, UBR2, TC2N, LAMP2, DTHD1, TRIM33, MAPK1, UBE2G1, LRBA, C5orf24, BLTP1, HPS3, CCDC82, NUCLEOLIN, EGR1, PPP2R2B, SAMHD1, SPEN, S1PR1, MRPL23, CST7, BROX, OPTN, LBR, ACSL3, CD44, FAS, ASCC3, PTPN7, TLK2, EXOC5, RAB29, SYTL2, HLA-C, SF3B1, PRKCQ, IQGAP1, SYTL3, USP9X, ERN1, SLF2, MDM2, DNM1L, SUPT6H, RNF139, DCXR, LPCAT1, MBTPS1, CNPPD1, MARK3, CREBBP, RPL36A, ANKRD36, EPS15, SERPINB9, CDK2AP2, GZMB, NUP107, NUP98, ITGB3BP, NDUFA13, TMED10, BMAL1, TACC1, LNPEP, CDK5RAP2, CASP8, ARCN1, OXR1, TTC17, RAP1GDS1, MAF, ARF5, AHNAK, ADAR, CSGALNACT2, SYNE1, EIF4G2, MSL2, AGL, KIF21A, NLRC5, TCEAL4, SFPQ, LTN1, RPL37A, ASXL1, AKIRIN2, RPL38, PECAM1, UTRN, LPP, KIDINS220, ACAP1, BRWD1, THAP1, PPP4R3B, DUSP1, PTPN12, VCPIP1, SRSF7, TIPARP, CD96, THOC1, RANBP2, PTPRC, ZNF276, RRBP1, DENND4C, RORA, TMED5, OPA1, NDE1, TMEM165, NR4A2, ARHGAP30, APOBEC3C, CEP350, IKBKB, EFHD2, DIAPH1, GTPBP6, SAP30, KLF6, AQR, DCUN1D1, CTNNB1, SMARCC2, GNLY, SF1, EP300, JUNB, FOSB, ANKRD36C, CCNL1, ZEB2, ZNRF2, ANXA5, ATRX, BTBD1, CDC50A, YME1L1, SUGP2, RNF11, SETD2, VPS13D, BTG2, VPS13B, CBFB, SOS2, POP7, PARP14, ZNF107, CD69, ZNF91, RNF4, ANXA4, NCR3, RPL7L1, MON2, TRMT11, PRKAR1A, DR1, RIPK1, LST1, CBLB, NCK1, AP3B1, CHD1, PSMC2, SLFN12L, IL10RA, USP25, SYNJ2BP, ARIH1, RBM33, STX7, UBE4A, CRIP1, CHD8, KDELR2, YIPF4, NPEPPS, ARHGAP5, RNF149, JUND, SRRM2, PNKP, N4BP2L2, HTT, TAF3, NLRC3, ZNF75A, TSPYL1, TBK1, NCOA2, TNFRSF1A, CD84, SLC30A7, STIP1, ITGAL, KDM4C, EFR3A, JUN, CDK13, APC, MARCHF2, CCPG1, KLRF1, DNAJB14, CAND1, DMTF1, RPS26, UCHL5, C3orf38, PHIP, ARHGEF1, STAT4, GABARAPL1, TSC22D3, HERPUD1, CAST, NPTN, SMCHD1, PDZD8, RC3H2, NRDC, UHRF2, AFTPH, CASK, HERC4, SMARCA2, BCAP29, ZBP1, MYBL1, DGKD, CEP78, SPAG9, CCNH, VEZF1, APOBEC3G, XPO1, GTF3C1, GLS, PPP1R15B, MAT2A, NCOR2, DGKZ, FBXW7, TRANK1, BRD8, HLA-DRA, YWHAZ, RBM25, SPTLC1, PPP4R3A, ANK3, SP140, GAB3, SMARCAD1, TGIF1, PRR14L, ITCH, STAT2, ZNF451, MARCHF6, CLEC2D, ZNF44, TM2D3, RPS17, MAP4, SLC25A24, TUBA1B, SAMD3, ZFP36, FLNA, CCDC88B, NUDCD3, GYG1, RHOC, RB1, ATOSA, SAP30BP, CYTH4, MACF1, YARS1, LGALS3, CD300A, TSPYL2, PARP15, FGR, MYO1F, AHCTF1, HBS1L, DDX39B, DNAJC1, CEP85L, DOCK11, PRMT2, YTHDC2, SP3, NUMA1, C1orf21, LYST, S100A9, PRPF8, PTPRJ, PTBP3, PSPC1, LCP1, SACM1L, TBX21, LASP1, GPRIN3, HLA-DQB1, SLC16A7, CD58, SIRAL2, ARHGAP12, ANXA2, DDX17, WIPF1, MT-ND5, KDM6A, ENPP4, ITFG2, ENOSF1, KLHL28, EPM2AIP1, KMT2C, SRGN, FCRL6, INPP5D, TERF1, CPT1A, ACIN1, ZBTB11, PHACTR2, SEL1L, DDX60, ICE1, PDIA4, MYO1G, SLC20A1, MEX3C, ZNF644, IREB2, WWP1, NAA50, PMS1, CASP1, ATP8A1, CAPN2, SRSF2, ZC3HAV1, LRCH3, GPI, SMDT1, DMXL1, RNF166, RNF19A, STIM2, ROCK2, UBE2E3, ACBD5, EML4, SMG1, KLRG1, AKT3, RNF168, DNAJC9, CFLAR, TRIM38, LEO1, MAP4K5, CHD2, MAL, TIGIT, TSPAN3, XCL2, DCTN1, MRPL10, CLTC, G2E3, CENPC, FBXO11, RPL26, SPG11, DHX15, NABP1, UBA6, BCLAF1, NEMF, USP14, COPA, ADGRE5, TOR1AIP2, USP28, SH3GLB1, SMARCA5, C16orf54, PDS5B, HSPA5, JAML, PIK3C2A, STK39, PPP1R15A, PPP3CA, CDS2, PHC3, UBE3A, ZNF708, USP8, MCL1, G3BP2, ZNF770, ARL16, PRF1, PDS5A, DDX6, BTN3A1, GRIPAP1, CENPK, ATM, AP3M1, MX1, SFI1, CYP20A1, TRPM7, CCNL2, MT-ND6, NBR1, TMC6, RIOK3, GPR65, USP24, DUSP2, SMC1A, LYZ, PATL2, PPP2R5A, DDX3X, FNDC3A, CDC42, DNPH1, DDB2, RNF169, GNG2, ZNF160, TRIM8, PTGDR, AFF4, PTCD3, DDX5, SPPL3, EXOSC6, C6orf62, ADRB2, IFNGR1, GZMH, SERINC1, BZW1, RSRP1, GAK, CAPN7, PRPF38B, RPL27A, PYHIN1, TGFBR3, ST8SIA4, TUBA1A, STAT3, PPP2R5C, WDR26, PCSK7, NHLRC3, GOLGA4, LRP10, GBP3, HOPX, CREBZF, FCGR3A, RBM43, ALOX5AP, PPP1CA, ALDH9A1, UBR1, IL18R1, LUC7L, F2R, VAV3, CRNKL1, ERAP1, ASH1L, MGA, SUCO, GGA2, PRKAG2, WSB1, ZC3H14, CCL4, PKN2, MAP3K5, CDK17, MED23, GZMA, MORF4L2, ACAA2, GART, HIF1A, RBM28, BTN3A2, PRDM2, NKTR, GSK3B, TSPO, IQSEC1, HAGH, UBR5, NIN, HERC1, SAMD9, JARID2, SSR1, PDE3B, RUNX1, ZNF394, NKG7, BAZ2B, BNIP2, CITED2, BRAF, MT1E, ATP9B, ARHGAP26, IBTK, ALG13, TPRG1, GON4L, DYNC1H1
Column: 41514_2024_185_MOESM6_ESM.xlsx-CD8_Tcm-name

Genes (1221): CNOT6L, PHC3, ZNF394, MACF1, DMTF1, EXOC5, CMC1, WAPL, SIN3A, ORC4, BAZ2A, NDUFA13, NPEPPS, STK38, CCDC6, SEMA4D, SMU1, ZBTB20, CDK5RAP2, GOLGA3, ARRDC3, CALCOCO2, FGR, MT-ND5, SLAMF6, BTBD7, DDX3X, CDK17, AGA, HNRNPH2, TNFRSF1A, SLA2, PPP2R5C, SETD2, RAP1B, GALNT10, RGS3, ST8SIA4, ARHGAP12, TAOK1, PNRC1, KIF3A, ARFGEF1, MPHOSPH9, AKAP11, ARHGEF3, JUND, IREB2, SRSF7, GNAI3, SKAP1, VAMP4, XCL2, HTT, GPATCH8, NABP1, SH3GLB1, EP300, RANBP9, KDM6A, RPS17, PCYT1A, SS18, GSK3B, UBE2J1, SLC2A3, DDB1, GLUD1, MAPK1, RBBP7, ARHGEF6, PRNP, MAP3K5, KLHDC2, AP5M1, PSME4, GBP4, SAMD9L, VMP1, EHMT1, GNLY, GBP3, ATM, ING3, TBC1D14, TPM3, ASCC3, FAR1, TNPO3, ARFIP1, ADPGK, CDK9, ATP9B, ARHGAP25, TRIM44, ESYT2, ATR, DUSP2, HP1BP3, PYROXD1, UBAP2L, MXI1, LRPPRC, DIDO1, STIM2, FBXL5, PPFIA1, GOLGB1, CCDC88C, FRYL, APAF1, MAP4K4, RNF20, NCBP3, TRIM33, JUNB, CDC50A, CAPRIN1, EIF2S3, LYZ, CAND1, HYCC2, EFHD2, MED23, ITSN2, CSNK1D, TOPORS, PPP4R3A, MAPK9, SF3A1, AGAP2, RNF149, STK39, MED13, IQGAP1, SEL1L, GZMA, CHM, ATRX, OPA1, RNFT1, TBC1D2B, AHNAK, NBN, H1-2, ZNF430, SRSF8, TCHP, MAPKAP1, CCNT2, SFSWAP, ATP2B1, SUGP2, AGFG1, ZNF600, ATF2, RPAP2, MYO1F, MYH9, FAM8A1, ZNF92, RBM33, CD300A, MAN2A1, NCOA7, SOS2, KDM3A, CAST, NEK7, ROCK2, PRKCQ, C1orf52, AFF4, THUMPD1, SP140, PDS5B, PTPN4, CEP350, PPP1CB, PIK3CA, GPRIN3, EGR1, ZBTB38, SAP30, TOPBP1, ASAH1, SMG6, KLF6, RPS21, INPP5D, LCOR, NUP107, TMEM106C, TIMM10B, CCDC47, RFTN1, EPS15, TBC1D5, TNKS2, VPS13A, PATL2, CANX, GSPT1, TERF1, RBM43, NUP153, BRD1, DCAF5, JUN, CD84, AKT3, RRN3, FLNA, SRSF4, DR1, SRPK2, ZNF292, RNF11, ZNRF2, PLCL2, SRGN, NFATC2, NAP1L4, PARP4, ZNF160, COTL1, SYTL2, PSMA2, KDM2A, BMAL1, ZNF622, AP1G1, POLR2B, AGO4, CCNL1, HPS3, GIT2, ADD3, KLHL24, TMEM43, TTC38, RNF125, UBE3A, GZMB, CSNK1A1, EMB, NR1D2, MAPRE2, NAA16, MAP3K4, PRRC2B, AGL, RBM5, TXLNA, CD2AP, DENND4C, ZNF506, MAST3, SH2D1A, GNPTAB, RPS26, RUFY1, AFTPH, KDM1A, DENND4A, ETF1, AP3M1, NEMF, ARHGAP26, PSAP, POLK, CLSTN1, UBE2Q1, PLEKHF2, GPKOW, RBMS1, ATOSA, PHF3, PHIP, HCLS1, DGKD, USP25, NUCLEOLIN, VHL, CLEC2D, ID2, BHLHE40, KMT2A, TXNRD1, SF3B2, TMEM71, ANXA5, SEC23A, PARG, C1orf21, UTRN, SLC38A1, CREBBP, SEL1L3, HSPH1, GFI1, EP400, STIP1, S100A9, ZFP36, EBPL, IVNS1ABP, KLF10, ZMYM4, USP47, BTG2, CCDC88B, CPT1A, PIGS, AGTPBP1, FBXO7, LAIR1, NUB1, GBP1, RIGI, ITPR2, TBX21, ZZEF1, CDV3, RMND5A, IFNGR1, SPTAN1, ARHGAP5, HSPA4, AEBP2, PRSS23, SPTLC2, UNC45A, MYO9A, STAT4, EIF2AK1, BIN1, CD226, SLC20A1, AHCTF1, CMPK1, PPP1CA, ATXN1, IL7R, YEATS4, ZNF44, EIF4G3, COPB2, FAS, RIOK3, PICALM, USP12, CCNH, PGM1, CCNB1IP1, TPRG1L, TMEM33, SNX13, RAD21, MKRN1, BAZ2B, SFI1, HAUS6, ZNF91, COPS2, S100A8, STXBP3, UBQLN1, MSL1, NOP14, DUSP1, SYNCRIP, CD164, PDZD8, PRP4K, LIPA, KMT2C, CENPK, LRBA, ACBD5, ARCN1, ATP11B, PPP3CA, TRPC4AP, DNAJC10, PSMD12, LARP4B, ZNF831, IER2, CAPZA1, UBR1, MXRA7, DOCK11, VCP, SENP5, LONP2, TLN1, NUS1, TSPYL2, INTS6, PDE3B, MFN1, TBK1, HOXB2, FBXO34, E2F3, CD46, MT-CO1, XRN1, ARAP2, ARID4A, HIGD1A, C21orf91, RALGAPA1, PPP2R5A, SERINC1, HDLBP, CD8A, ITGA4, OSBPL8, RRBP1, TM2D3, DNAJB14, KAT7, SOS1, ANKRD44, FAM117A, ZNF148, TMF1, ELF1, USO1, CAB39, TRANK1, SLC5A3, NSMCE4A, CHD1, DNM1L, ANAPC1, HSD17B12, SUCO, SAR1A, ESCO1, DNTTIP2, NKTR, SEC31A, SAMD9, PNPLA8, HELZ, CHD4, SAFB, IBTK, RTN3, THAP1, MT-ND6, NXPE3, TPST2, TPD52, MAPKAPK2, PPP3CC, GK5, APBB1IP, TMED7, PIBF1, CAMK2D, ZBTB24, PCGF5, SLC3A2, MYO6, ZNF43, LUC7L, ARID4B, PRPF8, USP11, ARF4, CLIP4, HERC4, ZC3H7A, BIRC6, IQGAP2, TNFAIP3, SEC14L1, CAMK4, DDX6, CLTC, PARP8, ANXA6, LSG1, GNG2, OTUD5, LNPEP, PJA2, GNA13, ANKRD36, LAMP1, UQCR11, NOSIP, GART, IKZF2, TRIM22, CDC73, NCOA2, HNRNPU, TRIP11, RAP2A, VAMP3, RNF220, TMEM181, SETD5, VTI1A, RRP7A, ACIN1, UBR5, MAT2A, MGAT4A, MON2, PACS1, USP3, ADRB2, ACSL3, GDI2, TIPARP, ANP32E, ZNF770, MCL1, ELF2, STIM1, AP3B1, WDTC1, KRIT1, SLF2, TNPO1, RNF166, CCL4L2, TBC1D22A, PHF6, KIZ, MARK3, WSB1, STK17B, C3orf38, EPM2AIP1, BIN2, NPAT, LMBRD1, CDK2AP2, TGFBR1, PDXDC1, PPP2R2B, PLEKHA2, SP3, KLRF1, CREBZF, GLG1, SCAF8, SNRK, TRAM1, NCR3, OFD1, TRAPPC2, TSN, ATL3, NIN, AKIRIN2, HCFC1, VAMP5, MAP3K2, TP53BP2, DDX60L, PPP1R12A, H2AC20, CDK13, DHRS7, MAN1A1, HSP90B1, ACSL4, PTP4A1, CYTH1, KIF21A, DDX39B, AOAH, RPN1, PRKX, RNF115, NFAT5, SUPT5H, ANXA4, HBP1, MAGT1, WTAP, SYAP1, CRNKL1, CDC16, HOOK3, RNF169, NDE1, USP7, EIF4G1, SMCHD1, CCNT1, DPYD, NPRL2, ALOX5AP, ARIH2, SFPQ, ZNF267, GOLGA4, DDX5, ZNF675, CLPX, DNAJC9, SCAPER, EIF4G2, SMDT1, IGF2R, DUSP11, TRPS1, ADSS2, RNF145, RNF168, GLUL, NKG7, SPG11, ZNF33A, GON4L, WDR48, WWP1, SRP54, SACM1L, MRPS6, CCNK, SIKE1, BZW1, CX3CR1, RICTOR, CAPN2, UBLCP1, TXLNG, OXR1, LRRFIP1, TNIP1, SMARCC1, HSPA5, FOXN2, ZNF708, VPS37B, CSDE1, KIAA0232, UBE2V1, ADAM10, HMGB2, ARL4C, HLA-C, NSG1, VCPIP1, EPC2, ASXL1, WHAMM, PPP4R3B, PRDM2, SYTL3, ATXN7L3B, TLK2, SPAG9, NUFIP2, PPP2CA, TFDP2, NF1, PLEKHG3, DDHD1, SSH2, NPC1, CUL2, EPRS1, CLCN3, BPTF, SMAD2, RORA, GPCPD1, ATAD2B, PUM2, COPB1, ZBP1, PPP1R10, ROCK1, VAV3, TMED5, PXN, COPA, SLK, CENPB, HOPX, UBE2H, HBS1L, SETX, CA5B, ZNF217, IL18R1, ZNF276, TXNIP, DDX23, STX7, SLA, ANKRD36C, SLBP, RAB5A, CMIP, PRPF38B, PRKAR1A, ITGAM, PAXBP1, SPTBN1, RAP2C, MIER1, DCTN1, S1PR1, TRPM7, TCP11L2, ERN1, MARCHF2, EXOC4, ATP2B4, GPR65, DOCK10, H1-3, FAM76A, PRKACB, VPS13B, KLF13, CD5, SLAMF7, EZH1, DPP8, KIF2A, UBE2F, USP9X, BTN3A2, MIA3, RIT1, RNF19A, BTN3A1, ELP4, RPL26, TOR1AIP1, IFITM1, GOLGA8A, GIGYF2, ZDHHC2, NCOR2, ICE1, SLAIN2, RBL2, ITFG1, SYNE1, EML4, MAP4, TSC22D3, RNGTT, SMAGP, BCLAF1, PPP3R1, SMARCA5, HLA-DQB1, YTHDF1, COQ10B, FBXO3, SIK3, YWHAZ, PTPN22, CST7, ENPP4, SHOC2, HLA-DRB1, PIK3R1, RRAGC, PRKCH, RAP2B, CXorf38, RPL36A, LCORL, TRIAP1, GTF2A1, GALNT11, WIPF1, CASP8, NDUFB1, ZFX, IPO5, CHMP2B, MLLT10, TADA2B, AZIN1, LAMP2, SF1, LPCAT1, RPL39, GLYR1, SLC44A2, DTHD1, FBXO11, PDCD6IP, DYNC1H1, IMMT, PRF1, VCL, ELK4, ZKSCAN1, RAP1GDS1, RAB11FIP1, STRN3, GOSR1, BRD10, COG4, UHRF2, GAK, ANKIB1, ARHGAP9, TUBA1A, TGIF1, ANKRD36B, GTF3C1, ZFPM1, HSPA9, PRMT2, MSL2, TRIM4, ERAP1, STRN, PKN2, RNF139, NR3C1, GNPTG, C1D, UBN1, HECA, TMOD3, CHD2, STAT2, ALG13, NMRK1, SECISBP2L, NSMAF, PITPNC1, STAT5B, BTBD1, RAD23B, PTPRC, ZMYM5, USP24, RPL27A, SERPINB9, ACAP2, ZNF638, PTBP3, HNRNPA2B1, SMARCAD1, SKIC3, SAMHD1, PRKAR2A, G3BP2, RPL7L1, GOLM2, TNKS, GOLT1B, MTSS1, KIF22, SF3B1, MAP4K5, MDFIC, APLP2, F2R, NCOA1, YME1L1, CUL3, CCL5, GLCCI1, IDS, NSD1, ANKRD17, SCML4, SH3KBP1, ATAD1, EDRF1, LBR, CDKN2AIP, THRA, DGKZ, XPO1, TMX4, ARID5B, TIFA, TNIK, DENND6A, UCHL5, CREBRF, API5, HIPK3, CCT6A, SMG1, SRSF6, CHORDC1, ATF7IP, MYSM1, USP14, CRTAM, TDRD3, JARID2, CARNMT1, SMARCC2, CD96, KLF2, ANKLE2, SYNE2, CSGALNACT2, RIOK2, PTPRJ, REV3L, ACBD6, FNDC3A, PLIN2, FMR1, REL, SELL, TGFBR3, KPNA4, SREK1, WDFY1, IL2RG, PHF21A, FAM111A, ACTR2, MRPL23, CDC42, PAPOLA, LITAF, SMC5, FAM76B, FAM13B, HERPUD1, SMARCA2, KLF3, KCTD20, MSN, RAB29, MPHOSPH10, RSRP1, PRKAA1, ANKRD13A, DLG1, DNAJC1, ZC3HAV1, KLRC4, LILRB1, MSL3, CHD3, CBLB, BCL10, TMEM131, TACC1, EPB41, CCNG1, TC2N, ZNF644, PAFAH1B2, JMJD1C, KDM5A, NFX1, KIDINS220, PDGFD, PARP15, BLTP1, PIK3R5, ZBTB1, C1GALT1, ADIPOR2, RB1CC1, TULP4, GATAD2B, EFR3A, TAF1, PECAM1, TSHZ1, USP28, BDP1, MPRIP, TOR1AIP2, DGKE, RWDD4, MBD2, EFCAB14, PHF12, ARFGAP2, SPEN, DMXL1, ATP8A1, SAR1B, LYSMD3, SYT11, PHACTR2, LSM14A, FYN, UHMK1, MEX3C, CUL4A, PGGT1B, MFSD8, LPGAT1, MTR, HLA-DQA2, CCNL2, ZDHHC20, IL10RA, MARK2, RABGAP1L, MFAP1, NPTN, ARL16, TYROBP, CHD6, SLC25A24, NEDD1, CCL4, EED, NCALD, KIF13B, NAA50, STT3B, PAFAH1B1, SCAMP1, MICU2, FYRD1, EXOSC10, POLR2A, GZMH, CTR9, ZNF593, GGA2, TSLIG3B, VPS13C, SERINC3, ANKRD11, ILF3, FNIP1, MYO9B, STARD7, NUP214, FOS, APOL6, GLTP, DERL1, ASH1L, OXSR1, NUMB, TMX1, HLA-DMA, MTMR12, STK26, USP48, SRSF10, G6PD, LYST, TM9SF3, CUL5, CD69, TLK1, PCM1, ACAA2, ZNF107, RAB27A, CNST, TIGIT, ARHGAP30, TTC17, HAUS3, RPS10, JAZF1, TRIM8, ZEB2, TAF15, TM9SF2, ABI1, LLGL2, FBXL3, ARIH1, THAP6, RANBP2, R3HDM1, MARCHF7, CSNK1G3, PAIP1, C6orf62, ZC3H18, PPP1R15A, PHF20L1, PPID, CTDSPL2, BTG3, TTC14, CNOT8, UBA6, PARP14, KAT6B, GTF2I, LAMTOR3, NMT1, KDELR2, MCPH1, GABARAPL1, LTB, ZBTB11, MDM2, CCPG1, TMX3, ARID2, OS9, BTN3A3, ASXL2, PPM1B, IFRD1, MARCHF6, ADNP, FBXO32, RUNX3, RBM28, ZBTB44, PYHIN1, NSF, PRR14L, ZHX1, CST3, KPNA1, FOSL2, TOP2B, MCTP2, SOAT1, SMARCA4, UBR2, RABEP1, LTN1, NIPBL, EXOC1, USP33, RIF1, JOSD1, MBNL2, SNRNP200, SP4, CD27, ZNF224, GOLPH3, VEZF1, WDR26, STAT3, S1PR5, KLRD1, EIF5, H1-4, METRNL, CD44, QKI, MYBL1, CEP78, NBR1, KAT6A, LBH, LASP1, PPIP5K2, ZNF431, SLC4A7, CTSW, KAT2B, PAK2, DIAPH1, PDIA3, LY9, SRRT, BRWD1, FOSB, SPPL2A, TMEM87A, LEMD3, TARS1, BRD8, FAF1, CDK12, CAMK2N1, LCP1, CITED2, HIF1A, EIF1AX, ADAR, DNAJC3, PRKAG1, PRKDC, PTPN12, NOLC1, INPP4B, AFF1, DNAJB1, SMC1A, PLEKHA1, PHKB, PBRM1, ZNF451, TBPL1, WBP11, KDM4C, RNF4, HAGH, PTPN11, EZR, APC, NUP98, DHX9, CD244, PTMS, WAC, BTAF1, RNF213, GLS, CDC27, ANKRA2
Column: 41514_2024_185_MOESM6_ESM.xlsx-CD8_Tem-name

Genes (252): PPP1R10, GPR174, SRRT, ZFP36, RIC3, NKG7, SYNE2, CASP1, RPS10, CCDC107, DUSP1, LRRN3, EXOSC6, APOBEC3G, PAN3, CLDND1, ITGB1, PPP2R5C, SMDT1, EGR1, SLC16A7, RAP2B, RDH11, BIRC3, CD69, CD226, TLN1, JUNB, OPTN, HERC4, IFITM1, S100A8, PRKAG2, CCNH, CLIP1, MT2A, ARID2, SRSF2, LYAR, BAZ1B, AIF1, JUND, FBLN5, AHNAK, S100B, IL27RA, TMEM107, C1orf162, KDELR2, POLR1H, CLEC2B, H2AC20, EPM2AIP1, SAT2, CENPC, P4HB, FLNA, NCOA7, ICE1, CLIC1, ANXA5, IKZF3, ARL4C, CHTOP, CORO1B, BTG2, CRIP1, ZNF622, BLTP1, APMAP, SIPA1, SHOC2, EP300, ZNF430, GADD45B, MT-ND4L, EBPL, SLFN12L, INPP5D, XPO1, CDKN2AIP, INTS6, TMEM170A, RSRP1, RRP7A, TSPYL2, RABL6, TAB2, TADA3, IL10RA, PPP1R15A, CCDC88C, PSMB10, KMT2A, DUSP2, HLA-C, MDFIC, CD84, SDF2L1, ADGRE5, HERPUD1, YWHAH, AP3B1, ZBTB38, RPS21, NFKBIA, CAPN2, ANKRD12, GZMA, S100A9, ITGA4, MIF, GLIPR1, ALG13, IQGAP2, ARHGAP9, COA1, ZNF770, MZT2A, GNLY, STAT3, CHPT1, ACTN1, CPNE1, SRSF10, IER2, CD99, DNAJB14, RPS24, ODC1, CCL5, LYZ, KMT2C, KCNAB2, ARL6IP5, SRSF7, SLC3A2, NUDT2, JUN, CITED2, DNAJC1, TOB1, CDK2AP2, BDP1, CXCR4, AKTIP, NSG1, PRF1, MAP4, PPP1R11, HSP90AA1, PKM, HNRNPA0, UTRN, EIF3A, IDS, CREBZF, TGFB1, MACF1, PIK3R1, MRPL23, PSMD12, GBP5, GLS, RUNX3, TMIGD2, RAB29, KLF6, NKTR, PPP1R15B, ATF6, TUBA1A, CDC50A, STIP1, TMX4, TBC1D4, ANKRD36C, CTSC, MT-ND5, SYNE1, TMEM41B, METTL4, RNASET2, EFHD2, CASP8, YBX3, ITM2C, STMN1, DDX39B, CAST, H1-4, EML4, ABHD17A, BAZ2A, RPS26, PTPN4, YPEL5, GCC2, IQGAP1, ANXA1, FIP1L1, APOBEC3C, POLR2B, RNF166, INPP4B, UPF3A, ARRDC3, ANKRD36B, SF1, SOCS1, CST7, FCER1G, TIMP1, FOS, DERL1, ASH1L, GGA1, STAT4, PCSK1N, RPL36A, USP7, SQSTM1, RORA, RBBP6, SRGN, CCDC82, DHRS7, HNRNPU, FOSB, HSPA5, STING1, ZNF394, IAH1, CD63, OS9, CHORDC1, MVP, FBXW7, S100A6, SOS2, PTGER2, USP53, CCNL1, RNF19A, TRAF1, UBR2, ANKRD13D, DNAJB1, CD81, IL7R, KLRG1, TSC22D3
Column: 41514_2024_185_MOESM6_ESM.xlsx-CD8_Tn-name

Genes (59): RPS21, SRSF2, CEBPD, SPI1, JUND, SLC2A3, ABRACL, ARF5, RPS10, UQCRC1, GAPDH, H2AJ, HLA-DRB5, HLA-DRB1, RPS29, MRPL23, F13A1, HLA-DQA2, ZFP36, RPL21, IFITM3, DUSP1, PKM, RPL36A, NICOL1, EGR1, KRTCAP2, FKBP1A, FOSB, JUNB, IER2, CEBPB, FCN1, JUN, MIF, ATP6V0B, S100A10, VAMP8, SMDT1, UBC, RAC1, H3-3B, TUBA1A, FOS, CRIP1, RPL27A, SH3BGRL3, KLF2, RPS26, S100A6, KLF4, CLEC10A, BTG2, H1-4, ITGA4, ZNF385A, PSMB3, FCER1G, CFD
Column: 41514_2024_185_MOESM6_ESM.xlsx-DC-name

Genes (125): DNAJB1, HNRNPU, INPP4B, SUCO, MARK3, ID2, MCL1, AHNAK, ERN1, NUCB2, RNF149, SMDT1, FKBP5, C1orf162, RPS10, DDX6, PPP1R10, SYNE1, CRIP1, IFITM1, ATL3, CD69, ITGB2, HLA-DQB1, ASH1L, TRAT1, CANX, SPTAN1, CCNL1, FOSB, PHIP, YPEL5, FRYL, GOLGB1, H1-3, KMT2C, JUN, NMT1, KLF6, DERL1, ATF7IP, PIK3IP1, PLIN2, SMC5, SESN1, ITGA4, ARRDC3, ZNF394, MXI1, RPL36A, STAT3, PPP1R15A, GNLY, BTG2, GATAD2A, CD55, DDIT4, AOAH, TXNIP, JUNB, CDC50A, PRDM1, SOCS1, SRSF7, TNFAIP3, H1-4, CDKN1B, DUSP1, CD84, TMC6, RNF125, SYNCRIP, DDX3X, MAP4K4, KAT6B, OSBPL8, TYROBP, XPO1, SLC20A1, DDX39B, ZFP36, EGR1, SYNE2, HMGB2, G3BP2, RASGRP1, FOS, NSG1, DOCK10, RPS26, BAX, TRAM1, CCL4, CGGBP1, CLIP1, ISG15, GPCPD1, EML4, PIK3R1, NSRP1, JUND, DCXR, MACF1, TMPO, SMARCC2, STT3B, CTSW, CXCR4, LGALS1, TUBA1A, CCDC186, CITED2, PDE3B, CLEC2D, MGAT4A, ARFGEF1, H1-2, NUCLEOLIN, ZFAND5, TSC22D3, MT2A, BTN3A2, LYZ, EIF4B, CFH
Column: 41514_2024_185_MOESM6_ESM.xlsx-MAIT-name

Paper: PMC11606963 (part 11 of 27)
